Paper: PMC10236615
Source: Rummagene, which extracts columns of genes from supplementary tables. Genes are given as human symbols even where the study used another organism, and not in the table's order.

Column: CAS-114-2238-s005.xls-AGR2-gene-Supplementary_table_2_The_100_AGR2-related_genes
Caption: as AGR2‐related genes. The top 100 AGR2‐related genes were identified using Spearman's test (Table **S2**)  Table S2  Click here for additional data file
Genes (98): TMEM205, ATP6AP2, GLUL, ATP6V1G1, SELENOM, FSCN1, RABAC1, SLC39A6, DCPH1, DCXR, MCCC2, FCGRT, COX6C, UGDH, COXFA4L3, DHRS7, VIM, SH3BGRL, MLPH, CAV1, CA12, BTG2, MAPT, CLDN4, RNASET2, MUC1, HMGA1, TBC1D9, PIP, EVL, MAGED2, LGALS3BP, BCAM, P4HTM, BTF3, CST3, TSPAN13, RPS19, FBP1, CYB5A, AGR3, GADD45B, KRT19, VMP1, SRARP, SMIM22, ATP6V0E1, SLC44A4, PRSS23, SKP1, STMN1, PHGR1, XBP1, IL6ST, ASAH1, SCUBE2, CHPT1, GATA3, YBX1, NECTIN2, STARD10, TXNIP, ANXA2, GFRA1, CLDN7, FAM174A, ZG16B, COTL1, ESR1, RPL4, AZGP1, TMEM59, IER3, CRABP2, NDFIP1, FXYD3, STC2, GPRC5A, TMBIM6, ANKRD30A, RHOB, NPDC1, ELF3, PRR15, SPCS1, LDHB, KCNK6, NME3, CALD1, TMC4, KRT18, DEGS2, SMIM14, CD46, H2AJ, UQCRQ, ZNF552, HSPA2

Column: CAS-114-2238-s007.xlsx-Sheet1-Supplementary_table_3_The_primer_sequences
Caption: qPCR Master Mix (ES Science). The primer sequences for genes are shown in Table **S3**  Table S3  Click here for additional data file
Genes (17): HLA-DRB5, HLA-DQA2, AGR2, TNFRSF10A, TNFRSF11B, HLA-DPA1, CD47, PLXNB1, HLA-B, FAS, HLA-DPB1, HLA-A, HLA-C, HLA-DRA, GAPDH, HLA-DQB1, HLA-DQA1
